Source: Rummagene, which extracts columns of genes from supplementary tables. Genes are given as human symbols even where the study used another organism, and not in the table's order.

Genes (12): MAP3K21, DOCK3, RYR1, BCOR, B2M, UTP20, TET2, CHD1, ZNF521, FBLN2, AXIN2, POLD1
Column: main.nxml-TABLE_2-Outcome

Genes (85): TCF7L2, DISP3, TRPS1, HCN1, MTUS2, SMAD4, AXIN2, AMER1, BIRC6, FBXW7, BMPR2, DAPK1, TGFBR2, MAST2, ZBTB20, TET2, BCL9, FAT1, SYNE1, MTOR, MXRA5, ZNRF3, TET3, ALK, KMT2C, EP400, ATG2A, ERBB2, PCDH10, MYH9, TP53BP1, EP300, KIF1A, FHOD3, DPYD, ARID1B, DOCK3, DCC, BCOR, TCERG1, CSMD1, RYR1, KMT2D, TCHH, POLQ, DYNC1H1, ZFP36L2, SCN5A, B2M, ATM, ZFHX3, PLEKHA6, FBLN2, GNAS, KMT2B, LIMCH1, MAP3K21, CHD4, MECOM, TNRC6B, ARID1A, NRG1, SMARCA4, SETD2, MUC4, ZDHHC8, ERBB3, BCL9L, ACVR2A, POLE, SOX9, ZNF521, CASP8, TAF1L, RGS12, PCDHA3, SALL4, POLD1, TET1, CHD1, ASXL1, USP9X, DCHS1, CUX1, UTP20
Column: mmc2.xlsx-Table_S2-Unnamed_2; mmc2.xlsx-Table_S3-Unnamed_2; mmc2.xlsx-Table_S4-Unnamed_2

Paper: PMC11393398
